Paper: PMC8026947
Gene lists read by software from the paper's tables and supplementary files (Rummagene). Names were converted to human gene symbols, whatever the organism studied; row order is not kept.

Column: CAM4-10-2812.nxml--Gene_Name
Caption: group of multifunctional endoplasmic reticulum (ER) enzymes, recognised to comprise of a total of 2**1**  PDI gene family members 41PDIA1PDIA2PDIA3PDIA4PDIA5PDIA6PDILTERP27ERP29ERP44TMX1TMX2TMX3TMX4TXNDC5TXNDC12AGR2AGR3DNAJC10CASQ1CASQ2
Genes (21): AGR2, AGR3, CASQ1, CASQ2, DNAJC10, ERP27, ERP29, ERP44, P4HB, PDIA2, PDIA3, PDIA4, PDIA5, PDIA6, PDILT, TMX1, TMX2, TMX3, TMX4, TXNDC12, TXNDC5
